Paper: PMC11139948
Source: Rummagene, which extracts columns of genes from supplementary tables. Genes are given as human symbols even where the study used another organism, and not in the table's order.

Column: 41537_2024_Article_474.nxml-Table_1-Genes
Genes (8): PLA2G3 PLA2G4A PLA2G4B PLA2G4C PLA2G4D PLA2G4E PLA2G4F PLA2G6

Column: 41537_2024_474_MOESM1_ESM.pdf-0-Unnamed_0
Genes (9): PLA2G12A PLA2G3 PLA2G4A PLA2G4B PLA2G4C PLA2G4D PLA2G4E PLA2G4F PLA2G6

Column: 41537_2024_474_MOESM1_ESM.pdf-3-PLA2_gene
Genes (5): PLA2G1B PLA2G4A PLA2G4B PLA2G6 PNPLA2
